Paper: PMC9263198
Gene lists read by software from the paper's tables and supplementary files (Rummagene). Names were converted to human gene symbols, whatever the organism studied; row order is not kept.

Column: Table_1.csv--Table_S1_52_most_significant_survival_genes
Caption: significant survival genes (P < 0.01) were subsequently included in the cluster analysis ( **Table S1**)  Click here for additional data file
Genes (52): ABCC4, ADM, ADM2, APOBEC3F, AQP9, BMP6, CALR, CCL8, CLCF1, CNTFR, CRLF1, EDN1, EDN3, FAM3D, FGFR2, GAST, GH1, GUCA2A, HSPA6, IFNE, IL13, IL9R, ISG15, JUND, LGR6, LTB4R, MBL2, MC1R, MIA, MICB, NDRG1, NFKBIB, PLAUR, PRDX1, PRKCA, PSMC1, RNASEL, RORA, S100A12, S100A7, S100A8, S100A9, SDC3, SEMA7A, SPINK5, TK2, TLR4, TNC, TNFRSF11B, TNFRSF13C, TNFRSF19, UCN2

Column: Table_3.csv--Table_S3_red_module_genes
Caption: patients (P = 0.001, HR = 57.246). The red module genes are shown in **Table S3**  Click here for additional data file
Genes (49): ADIPOR2, AR, AZU1, CALR, CCL20, CSF2, CXCL1, CXCL6, DEFB1, DEFB103B, EGFR, EPGN, GAST, IL1A, IL1B, IL1RAP, IL20, IL20RB, IL22RA1, IL24, LCN2, LTB4R2, NDRG1, NENF, NOD2, NRG1, PGLYRP3, PI3, PLAU, PLAUR, PTHLH, RNASE7, S100A12, S100A14, S100A16, S100A7, S100A7A, S100A8, S100A9, SAA1, SAA2, SHC1, SLPI, SPINK5, TCHHL1, TGFBR3, TRAF3, UCN2, ULBP2
